Paper: PMC7963068
Source: Rummagene, which extracts columns of genes from supplementary tables. Genes are given as human symbols even where the study used another organism, and not in the table's order.

Column: ppat.1009320.s002.xlsx-S2_Table-S2_Table_Autophagy_family_members_Fig_1_analyzed_using_the_Human_GE_4x44K_v2_Microarray_Kit_Agilent_Technologies
Caption: presented in S1 Table, Sheet 1 and included in those microarrays (Fig 1 and **S2 Table**)  Autophagy family members analyzed using the Human GE 4x44K v2 Microarray Kit (Agilent Technologies) and presented in Fig 1.Autophagy-related genes (from the Human Autophagy Database) regulated by the CdtB subunit of the CDT of H. hepaticus. Presented in Fig 1. Gene name/Symbol, UniqueID, Chromosome coordinates, Accession, Probe name (Agilent) and probe number (when different probes were used) and probe sequence.(XLSX)  Click here for additional data file
Genes (53): AMBRA1, ATG12, ATG13, ATG16L1, ATG16L2, ATG2A, ATG4A, ATG5, ATG9B, BAG3, BECN1, CALCOCO2, DRAM1, EIF2AK3, FOXO1, GABARAPL1, GABARAPL2, HIF1A, ITPR1, LAMP1, LAMP2, MAP1LC3A, MAP1LC3B, MLST8, MTMR14, NPC1, PEX3, PIK3C3, PIK3R4, PINK1, PRKN, RAB1A, RAB24, RAB7A, RB1CC1, RGS19, RPS6KB1, RPTOR, RUBCN, SESN2, SH3GLB1, SIRT2, SPNS1, SQSTM1, STK11, TP53INP2, ULK1, ULK2, VMP1, WDR45, WIPI1, WIPI2, ZFYVE1

Column: ppat.1009320.s003.xlsx-S3_Table-S3_Table_Autophagy_and_apoptosis_family_members_S1_Fig_analyzed_using_the_Human_GE_4x44K_v2_Microarray_Kit_Agilent_Technologies
Caption: also regulated certain genes involved in the ‘apoptosis and autophagy’ pathway (S1A Fig and **S3 Table**)  Autophagy and apoptosis family members (S1 Fig) analyzed using the Human GE 4x44K v2 Microarray Kit (Agilent Technologies).Autophagy- and apoptosis-related genes (from the Human Autophagy Database) regulated by the CdtB subunit of the CDT of H. hepaticus. Presented in S1 Fig. Gene name/Symbol, UniqueID, Chromosome coordinates, Accession, Probe name (Agilent) and probe number (when different probes were used) and probe sequence.(XLSX)  Click here for additional data file
Genes (15): BID, BIRC5, CASP1, CASP3, CASP4, CTSD, CTSL, CXCR4, FADD, FAS, IKBKB, MYC, PEA15, PTEN, TP53

Column: ppat.1009320.s001.xlsx-RAW_Data_Autophagy_Genes-Unnamed_2; ppat.1009320.s001.xlsx-RAW_Data_Autophagy_Genes-Unnamed_4
Caption: lamellipodia [8–10]. Among autophagy-related genes from the Human Autophagy Database (raw data presented in **S1 Table**)  Raw data of autophagy-related genes and inflammation-associated genes included in the Human Microarray Kit.The global expression of human genes was quantified in transduced epithelial intestinal HT29 cells using the Human whole genome GE 4x44K v2 Microarray Kit (Agilent Technologies) following ectopic expression of the active CdtB subunit of the CDT of H. hepaticus versus the control tdTomato fluorescent protein (TFP) [7]. Four independent transduction experiments were performed. (Sheet1) Raw data of autophagy-related genes from the Human Autophagy Database. (Sheet2) Raw data of inflammation-associated genes.(XLSX)  Click here for additional data file
Genes (221): AMBRA1, APOL1, ARNT, ARSA, ARSB, ATF4, ATF6, ATG10, ATG101, ATG12, ATG13, ATG14, ATG16L1, ATG16L2, ATG2A, ATG2B, ATG3, ATG4A, ATG4B, ATG4C, ATG4D, ATG5, ATG7, ATG9A, ATG9B, ATIC, BAG1, BAG3, BAK1, BAX, BCL2, BCL2L1, BECN1, BID, BIRC5, BIRC6, BNIP1, BNIP3, BNIP3L, CALCOCO2, CAMKK2, CANX, CAPN1, CAPN10, CAPN2, CAPNS1, CASP1, CASP3, CASP4, CASP8, CCL2, CCR2, CD46, CDKN1A, CDKN1B, CDKN2A, CFLAR, CHMP2B, CHMP4B, CLN3, CTSB, CTSD, CTSL, CX3CL1, CXCR4, DAPK1, DAPK2, DDIT3, DIRAS3, DLC1, DNAJB1, DNAJB9, DRAM1, EDEM1, EEF2, EEF2K, EGFR, EIF2AK2, EIF2AK3, EIF2S1, EIF4EBP1, EIF4G1, ERBB2, ERN1, ERO1A, FADD, FAS, FKBP1A, FKBP1B, FOS, FOXO1, FOXO3, GAA, GABARAP, GABARAPL1, GABARAPL2, GAPDH, GNAI3, GOPC, GRID1, GRID2, HDAC1, HDAC6, HGS, HIF1A, HSP90AB1, HSPA5, HSPA8, HSPB8, IFNG, IKBKB, IKBKE, IL24, IRGM, ITGA3, ITGA6, ITGB1, ITGB4, ITPR1, KIF5B, KLHL24, LAMP1, LAMP2, MAP1LC3A, MAP1LC3B, MAP1LC3C, MAP2K7, MAPK1, MAPK3, MAPK8, MAPK8IP1, MAPK9, MBTPS2, MLST8, MTMR14, MTOR, MYC, NAF1, NAMPT, NBR1, NCKAP1, NFE2L2, NFKB1, NKX2-3, NLRC4, NPC1, NRG1, NRG2, NRG3, P4HB, PARP1, PEA15, PELP1, PEX14, PEX3, PIK3C3, PIK3R4, PINK1, PPP1R15A, PRKAB1, PRKAR1A, PRKCD, PRKCQ, PRKN, PTEN, PTK6, RAB11A, RAB1A, RAB24, RAB33B, RAB5A, RAB7A, RAC1, RACK1, RAF1, RB1, RB1CC1, RELA, RGS19, RHEB, RPS6KB1, RPTOR, RUBCN, SAR1A, SERPINA1, SESN2, SH3GLB1, SIRT1, SIRT2, SPHK1, SPNS1, SQSTM1, ST13, STK11, SUPT20H, TBK1, TM9SF1, TMEM74, TNFSF10, TP53, TP53INP2, TP63, TP73, TSC1, TSC2, TUSC1, ULK1, ULK2, ULK3, USP10, UVRAG, VAMP3, VAMP7, VEGFA, VMP1, WDFY3, WDR45, WDR45B, WIPI1, WIPI2, ZFYVE1

Column: ppat.1009320.s001.xlsx-z-Unnamed_1
Genes (96): A2M, ACTB, ADRB1, ADRB2, ALOX12, ALOX5, AMBRA1, ANXA1, ANXA3, ANXA5, B2M, BDKRB1, BDKRB2, CACNA1C, CACNA1D, CACNA2D1, CACNB2, CACNB4, CASP1, CD40, CD40LG, CES1, CYSLTR1, GAPDH, HPGD, HRH1, HRH2, HRH3, HTR3A, HTR3B, ICAM1, IL13, IL1R1, IL1R2, IL1RAPL2, IL2RA, IL2RB, IL2RG, IL33R, ITGAL, ITGAM, ITGB1, ITGB2, KLK1, KLK14, KLK15, KLK2, KLK3, KLKB1, KNG1, LTA4H, LTB4R, LTB4R2, LTC4S, MAPK1, MAPK14, MAPK3, MAPK8, MC2R, NFKB1, NOS2, NR3C1, PDE4A, PDE4B, PDE4C, PDE4D, PLA2G10, PLA2G1B, PLA2G2A, PLA2G2D, PLA2G4C, PLA2G5, PLA2G7, PLCB2, PLCB3, PLCB4, PLCD1, PLCE1, PLCG1, PLCG2, PTAFR, PTGDR, PTGER2, PTGER3, PTGFR, PTGIR, PTGIS, PTGS1, PTGS2, TBXA2R, TBXAS1, TNF, TNFRSF1A, TNFRSF1B, TNFSF13B, VCAM1

Column: ppat.1009320.s001.xlsx-RAW_Data_Inflammation_Genes-Unnamed_12
Genes (629): ABCC1, ABCD1, ABCD2, ABHD12, ABR, ACE, ACER3, ACP5, ADA, ADAM17, ADAM8, ADAMTS12, ADCY1, ADCY7, ADCY8, ADCYAP1, ADIPOQ, ADORA1, ADORA2A, ADORA2B, ADORA3, ADRA2A, ADRA2B, AFAP1L2, AGER, AGT, AGTR1, AGTR2, AHCY, AHSG, AIM2, AIMP1, AK7, AKNA, AKT1, ALDH2, ALOX15, ALOX5, ALOX5AP, ANKRD42, ANO6, ANXA1, AOAH, AOC3, AP3B1, APOA1, APOD, APOE, APP, APPL1, APPL2, ASH1L, ATM, ATRN, AXL, B4GALNT1, BAP1, BCL6, BCL6B, BCR, BDKRB1, BDKRB2, BST1, BTK, C1QTNF3, C2CD4A, C2CD4B, C3, C3AR1, CALCA, CALCRL, CAMK1D, CAMK4, CAMP, CASP1, CASP12, CASP4, CASP6, CCL1, CCL11, CCL17, CCL18, CCL19, CCL2, CCL20, CCL21, CCL22, CCL23, CCL24, CCL25, CCL26, CCL27, CCL28, CCL3, CCL4, CCL5, CCL7, CCL8, CCR1, CCR2, CCR3, CCR4, CCR5, CCR6, CCR7, CCR8, CCR9, CCRL2, CD14, CD163, CD180, CD200, CD200R1, CD24, CD276, CD28, CD300A, CD300C, CD40, CD40LG, CD44, CD47, CD5L, CD6, CD68, CD81, CD96, CDH5, CDK19, CEBPA, CEBPB, CELA1, CFH, CHIA, CHID1, CHRNA7, CHST1, CHST2, CHST4, CIITA, CLCF1, CLEC10A, CLOCK, CMA1, CMKLR1, CNR1, CNR2, CR2, CRH, CRHBP, CRLF2, CRP, CSF1, CSF1R, CSPG4, CSRP3, CST7, CTNNBIP1, CTSC, CTSS, CUEDC2, CX3CL1, CX3CR1, CXCL1, CXCL10, CXCL11, CXCL13, CXCL17, CXCL2, CXCL3, CXCL5, CXCL9, CXCR2, CXCR3, CXCR6, CYBA, CYBB, CYLD, CYP19A1, CYP26B1, CYSLTR1, DAB2IP, DAGLA, DAGLB, DDT, DDX3X, DHX9, DICER1, DNASE1, DNASE1L3, DPEP1, DROSHA, DUOXA1, DUOXA2, DUSP10, ECM1, EDNRA, EDNRB, EGFR, EIF2AK1, ELANE, ELF3, ENPP3, EPHA2, EPHB6, EPHX2, ESR1, ETS1, EXT1, F12, F2, F2R, F2RL1, F3, F8, FABP4, FANCA, FANCD2, FCER1A, FCER1G, FCGR2B, FCGR3A, FEM1A, FFAR2, FFAR3, FFAR4, FGFR1, FN1, FNDC4, FOXF1, FOXP3, FPR1, FPR2, FPR3, FUT7, GAL, GATA3, GBP5, GGT1, GGT5, GHRL, GHSR, GJA1, GPR17, GPR31, GPR4, GPRC5B, GPS2, GPSM3, GPX1, GPX2, GPX4, GRN, GSDMD, GSTP1, H2BC1, HAMP, HAVCR2, HCK, HDAC5, HDAC7, HDAC9, HGF, HIF1A, HK1, HMGB1, HMGB2, HMOX1, HNRNPA0, HP, HPS1, HRH4, HSPD1, HYAL1, HYAL2, HYAL3, ICAM1, IDO1, IER3, IFNG, IGF1, IL10, IL12B, IL13, IL16, IL17A, IL17B, IL17C, IL17D, IL17F, IL17RA, IL17RB, IL17RC, IL17RE, IL18, IL18R1, IL18RAP, IL1A, IL1B, IL1RAP, IL1RN, IL2, IL20RB, IL22, IL22RA2, IL23A, IL23R, IL25, IL27, IL2RA, IL31RA, IL33, IL33R, IL34, IL36A, IL36B, IL36G, IL36R, IL36RN, IL38, IL4, IL4R, IL5RA, IL6, INS, IRAK2, IRF3, IRF5, ISL1, ITGA2, ITGAM, ITGAV, ITGB1, ITGB2, ITGB6, ITIH4, JAK2, JAM3, KARS1, KDM6B, KIT, KL, KLKB1, KNG1, KPNA6, KRT1, KRT16, LAT, LBP, LDLR, LEP, LGALS9, LIAS, LILRA5, LIPA, LOXL3, LPCAT3, LPL, LRFN5, LRRC19, LRRK2, LTA, LTB4R, LTB4R2, LXN, LY86, LYN, MAP2K3, MAPK14, MAPK8, MAPKAPK2, MAS1, MDK, MECOM, MEFV, MEP1B, METRNL, MFHAS1, MGLL, MIF, MMP25, MMP8, MS4A2, MSMP, MUC19, MVK, MYD88, MYLK3, NAIP, NCF1, NDFIP1, NDST1, NDUFC2, NDUFS4, NFE2L1, NFE2L2, NFKB1, NFKBIA, NFKBID, NFKBIZ, NLRC3, NLRC4, NLRP1, NLRP10, NLRP12, NLRP3, NLRP4, NLRP6, NLRP9, NLRX1, NOD2, NOS2, NOTCH1, NOTCH2, NPPA, NPY5R, NR1D1, NR1D2, NR1H3, NR1H4, NT5E, NUPR1, ODAM, OLR1, ORM1, ORM2, OSM, P2RX1, P2RX7, PARK7, PARP4, PBK, PDCD4, PDE2A, PDE5A, PER1, PF4, PGLYRP1, PGLYRP2, PIK3AP1, PIK3CD, PIK3CG, PJA2, PLA2G10, PLA2G2D, PLA2G2E, PLA2G3, PLA2G4A, PLA2G5, PLA2G7, PLAA, PLD3, PLD4, PLP1, PMP22, PNMA1, POLB, PPARA, PPARD, PPARG, PPBP, PRCP, PRDX2, PRKCA, PRKCQ, PRKCZ, PRKD1, PROC, PSMA1, PSMB4, PSTPIP1, PTAFR, PTGDR, PTGER1, PTGER2, PTGER3, PTGER4, PTGES, PTGFR, PTGIR, PTGIS, PTGS1, PTGS2, PTN, PTPN2, PXK, PYCARD, RABGEF1, RARRES2, RASGRP1, RB1, RBPJ, REG3A, REL, RELA, RELB, RHBDD3, RICTOR, RIPK1, RORA, RPS19, RPS6KA4, RPS6KA5, RTN4, S100A7A, S100A8, S100A9, S1PR3, SAA1, SAA2, SAA4, SBNO2, SCGB1A1, SCN9A, SCYL1, SCYL3, SDC1, SEH1L, SELE, SELP, SEMA7A, SERPINA1, SERPINA3, SERPINB1, SERPINB9, SERPINE1, SERPINF1, SERPINF2, SETD6, SGMS1, SHARPIN, SHPK, SIGIRR, SIRPA, SLAMF1, SLAMF8, SLC11A1, SLC7A2, SLIT2, SMAD3, SMPDL3B, SNAP23, SNCA, SNX4, SOCS3, SOCS5, SOD1, SPATA2, SPHK1, SPN, STAB1, STARD7, STAT3, STAT4, STAT5A, STAT5B, STK39, SUCNR1, SYK, SYT11, TAC1, TAC4, TARM1, TBC1D23, TBXA2R, TCIRG1, TFF2, TGFB1, TGM2, THBS1, TICAM1, TIMP1, TIPE2, TIRAP, TLR1, TLR2, TLR3, TLR4, TLR5, TLR6, TLR7, TLR8, TLR9, TNF, TNFAIP3, TNFAIP6, TNFRSF11A, TNFRSF1A, TNFRSF1B, TNFRSF4, TNFSF11, TNFSF18, TNFSF4, TNIP1, TNIP2, TOLLIP, TRADD, TRAF3IP2, TRAF3IP3, TREM1, TREM2, TREX1, TRIL, TRIM55, TRPV1, TRPV4, TSLP, TSPAN2, TTBK1, TUSC2, TYRO3, UACA, ULK4, UMOD, UNC13D, USP18, VAMP7, VAMP8, VNN1, VPS35, WDR83, WFDC1, WNT5A, XCL1, YWHAZ, ZBP1, ZC3H12A, ZFP36, ZP3
